Paper: PMC6857724
Gene lists read by software from the paper's tables and supplementary files (Rummagene). Names were converted to human gene symbols, whatever the organism studied; row order is not kept.

Column: nihms-1019649.nxml--Gene
Caption: and Immunoprecipitation (PAR-CLIP) were recently developed methods to study RNA-protein interactions[37,38]. As shown in **Table 1**  List of mRNAs encoding for mRNA splicing factors identified by MTDH PAR-CLIP or HITS-CLIPPRPF3PRPF19PRPF31PRMT5SART3RBM22LSM4SMN1GEMIN4GEMIN5GEMIN7HNRNPA1*HNRNPA2B1*HNRNPA3*HNRNPH3*HNRNPK*HNRNPL*HNRPU*HNRNPUL2*PCBP1*
Genes (17): SNRPA1, SNRPC, SNRPD1, SNRPD3, SNRPE, SNRPF, SNRPG, SNRPN, SRSF1, SRSF10, SRSF11, SRSF2, SRSF4, SRSF5, SRSF6, SRSF7, SRSF9

Column: nihms-1019649.nxml--Gene_1
Genes (11): GEMIN4, GEMIN5, GEMIN7, LSM4, PRMT5, PRPF19, PRPF3, PRPF31, RBM22, SART3, SMN1
